Paper: PMC11024108 (part 1 of 2)
Source: Rummagene, which extracts columns of genes from supplementary tables. Genes are given as human symbols even where the study used another organism, and not in the table's order.

Column: 41467_2024_47569_MOESM4_ESM.xlsx-Supp_Data_1_Combined_DSSO-gene_a
Genes (518): AARS1 ABCB7 ACAA2 ACAD9 ACADM ACADSB ACAT1 ACO2 ACSL4 ACTG1 AGK AHNAK AIFM1 AK2 AK4 AKAP1 AKR1B1 ALDH18A1 ALDH1B1 ALDH2 ALDH9A1 ANXA11 ANXA4 AP2A1 AP2S1 AP3B1 APOB ARMC1 ARMC8 ARPC4 ARPC5 ASPH ATAD1 ATAD3A ATAD3B ATP1A1 ATP5F1A ATP5F1B ATP5F1C ATP5F1D ATP5F1E ATP5IF1 ATP5ME ATP5MG ATP5MJ ATP5MK ATP5PB ATP5PD ATP5PF ATP5PO ATP6V1B2 ATP6V1E1 ATP6V1G1 ATPAF2 AURKAIP1 BCAT2 BCKDHA BCKDK BOD1L1 BSG BYSL C1QBP CALD1 CANX CAT CBR4 CCDC127 CCDC51 CCT5 CCT6A CENPE CENPF CFL1 CHCHD1 CHCHD3 CHCHD4 CHCHD6 CIT CKMT1A CLIP1 CLPB CLPX CLTA CMC1 CMC4 COA6 COA7 COQ10B COQ3 COX19 COX20 COX4I1 COX5A COX5B COX6B1 COX6C COX7A2 COX7A2L COXFA4 CPOX CPT2 CRAT CRIP2 CRYZL1 CS CTNND1 CYB5B CYB5R3 CYC1 CYCS DAP3 DARS2 DCTN3 DDX28 DLAT DLD DLGAP5 DLST DMD DNAJA1 DNAJA3 DNAJC11 DNAJC19 DPM1 DSTN DYNC1H1 ECH1 ECHS1 ECI1 ECI2 EIF3A ELMOD2 EMC8 EPB41L2 EPRS1 ERLIN1 ESYT2 ETFA ETFB ETFDH FAM162A FARP2 FDX1 FDXR FECH FH FKBP4 FKBP8 FLOT1 FOXRED1 GADD45GIP1 GAP43 GATB GATC GATD3 GCAT GCSH GDAP1 GFM1 GFM2 GK GLS GLUD1 GNAI2 GNAO1 GNB1 GNG5 GNG7 GOT2 GPD2 GRSF1 GSR GSTZ1 GTPBP10 GTPBP6 H1-2 H2AC14 H3C15 H4C1 HADH HADHA HADHB HARS2 HAX1 HCCS HIBADH HINT2 HK1 HNRNPC HSD17B10 HSD17B7 HSDL1 HSP90AA1 HSP90AB1 HSP90B1 HSPA5 HSPA8 HSPA9 HSPD1 HSPE1 HSPH1 HTATSF1 HTRA2 IDH2 IDH3A IDH3B IMMT IPO5 IRF2BP2 IVD KGD4 KIF20A KIF4A KPNB1 L2HGDH LAMTOR5 LDHA LETM1 LIG1 LONP1 LRPPRC MAIP1 MARCKS MCAT MCCC1 MCM3 MCUR1 MDH2 ME2 MGST3 MIA3 MIEF1 MIF MIX23 MLLT11 MMUT MPDZ MPP1 MPRIP MPST MRM3 MRPL1 MRPL10 MRPL12 MRPL13 MRPL14 MRPL16 MRPL19 MRPL2 MRPL21 MRPL22 MRPL24 MRPL28 MRPL30 MRPL32 MRPL33 MRPL37 MRPL40 MRPL41 MRPL45 MRPL48 MRPL49 MRPL50 MRPL52 MRPL53 MRPL54 MRPL55 MRPL57 MRPL58 MRPL9 MRPS10 MRPS11 MRPS14 MRPS15 MRPS18C MRPS21 MRPS22 MRPS27 MRPS28 MRPS31 MRPS34 MRPS35 MRPS5 MRPS6 MRPS9 MRRF MT-ATP6 MT-ATP8 MT-ND1 MTARC1 MTERF3 MTERF4 MTHFD2 MTHFS MTIF2 MTIF3 MTNAP1 MTRES1 MTREX MTX1 MTX2 MUL1 MYH9 NDUFA1 NDUFA10 NDUFA2 NDUFA5 NDUFA7 NDUFA8 NDUFAB1 NDUFAF2 NDUFAF4 NDUFAF5 NDUFB1 NDUFB10 NDUFB3 NDUFB4 NDUFB5 NDUFB6 NDUFB7 NDUFB8 NDUFC2 NDUFS1 NDUFS2 NDUFS3 NDUFS4 NDUFS5 NDUFS6 NDUFS7 NDUFS8 NDUFV1 NDUFV2 NDUFV3 NEFL NIPSNAP1 NIPSNAP2 NME2 NME6 NOMO3 NUCLEOLIN NUMA1 NUP62 OAT OPA1 OSBP OXA1L PABPC1 PAPSS1 PC PCCA PCK2 PCMT1 PDCD4 PDCD5 PDHA1 PDHX PDIA4 PDK2 PDP1 PDSS1 PFDN1 PFDN6 PGAM5 PGK1 PGRMC1 PHB1 PHB2 PHGDH PLCH1 PLGRKT PLS3 PMPCA PMPCB POLG POLRMT PPIA PPIB PPIF PPM1G PPWD1 PRDX2 PRDX3 PRDX4 PRDX5 PRDX6 PRKCSH PRKDC PSMC5 PSMD12 PTCD3 PTMA PYCR1 PYCR2 PYGB PYURF RAB11A RAB1A RAB3A RAB7A RAB8A RANBP1 RANBP2 RBFA RCC1L RDH13 RHOT1 RHOT2 RIDA RMDN1 RPL11 RPL14 RPL18A RPL19 RPL29 RPL3 RPL31 RPL34 RPL35A RPL4 RPL7A RPL8 RPN1 RPN2 RPS19 RPS27A RPS3 RPS3A RPS5 RPS7 SCO1 SCO2 SCP2 SDHA SDHB SEC24B SEC61B SEPTIN6 SETSIP SHMT2 SLC25A1 SLC25A11 SLC25A13 SLC25A24 SLC25A3 SLC25A5 SLC25A6 SLC35A4 SLC3A2 SLIRP SLIT2 SMARCA5 SMC2 SMDT1 SNRPB2 SNRPE SPG7 SRP14 SRSF4 SSBP1 ST13 STT3A SUCLG1 SUOX SUPV3L1 SURF1 SYNE1 SYNJ2BP TACO1 TCP1 TFAM THNSL1 TIMCC TIMM10 TIMM17B TIMM22 TIMM23 TIMM44 TIMM50 TIMM8A TIMM8B TMEM126A TMEM126B TOMM20 TOMM22 TOMM40 TOMM5 TOMM70 TPR TRAP1 TRIAP1 TRMT10C TRMU TSFM TSR1 TUFM TXN2 TXNDC5 UFL1 UQCC2 UQCRB UQCRC1 UQCRC2 UQCRFS1 UQCRH UQCRQ UTRN VAPB VDAC1 VDAC2 VDAC3 VIM WDR1 XPO1 XRCC6 YME1L1 YWHAB YWHAQ ZC3H15

Column: 41467_2024_47569_MOESM4_ESM.xlsx-Supp_Data_1_Combined_DSSO-gene_b
Genes (654): AARS2 ABCB10 ABHD10 ABHD11 ACAA2 ACAD8 ACAD9 ACADM ACADSB ACADVL ACAT1 ACIN1 ACO2 ACOT13 ACOT2 ACSF3 ACTG1 ACTR2 AFG1L AFG3L2 AGAP3 AGK AGPAT5 AHNAK AIFM1 AK2 AK3 AK4 AKAP1 ALDH18A1 ALDH1B1 ALDH1L2 ALDH2 ALDH7A1 ALDH9A1 AMPD2 ANK3 ANXA7 AP2B1 AP3M1 APEH APOB APOO APOOL ARG2 ARHGDIA ARHGEF39 ARHGEF7 ARMC1 ARMCX3 ARPC4 ARPC5L ATAD1 ATAD3A ATAD3B ATP5F1A ATP5F1B ATP5F1C ATP5F1D ATP5F1E ATP5IF1 ATP5ME ATP5MK ATP5PB ATP5PD ATP5PF ATP5PO ATP6V1A ATP6V1D ATP6V1E1 ATP6V1H ATPAF1 ATPAF2 ATXN2 AURKAIP1 BAX BCKDHB BCS1L BNIP3 BOD1 BOD1L1 BOLA3 BPHL C1QBP CADM1 CANX CBR4 CCDC127 CCDC51 CCDC90B CCT2 CCT3 CCT4 CCT8 CDK5RAP1 CDK5RAP3 CENPE CFL1 CHCHD1 CHCHD2 CHCHD3 CHCHD4 CHCHD5 CHCHD6 CHDH CHID1 CHMP4A CISD1 CKAP4 CKMT1A CLCC1 CLPB CLPP CLTC CMC1 CNPY2 COA3 COA4 COA5 COA6 COA7 COQ10B COQ3 COQ6 COQ8A COX11 COX15 COX16 COX17 COX20 COX4I1 COX5A COX5B COX6B1 COX6C COX7A2 COX7B CPOX CPT2 CRAT CRKL CRYZ CS CSNK2A1 CTPS1 CTTN CYB5R1 CYB5R3 CYC1 CYCS DAP3 DARS2 DCD DCTN2 DCXR DDX28 DDX46 DEK DGUOK DHODH DHRS4 DHTKD1 DHX30 DIABLO DLAT DLD DLST DMAC2 DMGDH DNAH8 DNAJA3 DNAJC11 DNAJC19 DNAJC21 DNAJC3 DNAJC5 DNM2 DST EARS2 ECH1 ECI1 ELMOD2 EMC2 ENAH ERLIN2 ERO1A ERP29 ETFA ETFB ETFDH ETFRF1 EXD2 EXOG FABP5 FAF2 FAHD1 FAM107B FAM162A FARP1 FASTKD1 FASTKD4 FASTKD5 FAU FDFT1 FDXR FH FIS1 FKBP8 FLAD1 FLOT2 FMC1 FOXRED1 FXN GATB GATD3 GCDH GCSH GDAP1 GFER GFM1 GFM2 GHITM GK GLG1 GLRX5 GLUD1 GNB1 GNB4 GNG12 GNG5 GOLGA4 GOT2 GPD2 GPT2 GRHPR GRPEL1 GRSF1 GSTK1 GUF1 GUK1 H1-4 H2BC13 H2BC9 H3C15 HACD3 HADH HADHA HADHB HAGH HCCS HDHD5 HEATR5B HIBCH HIGD1A HINT2 HK1 HNRNPM HSCB HSD17B10 HSD17B4 HSD17B8 HSDL1 HSDL2 HSP90AA1 HSP90B1 HSPA1B HSPA8 HSPA9 HSPD1 HSPE1 HYOU1 IARS1 IARS2 IDH2 IDH3A IDH3G IDI1 IMMP2L IMMT ISCA1 ISCU ISOC2 IVD KARS1 KGD4 KIAA1191 KIF11 KIF15 KIFBP LAMTOR4 LARS2 LBR LCLAT1 LDHB LETM1 LIMA1 LONP1 LRPPRC LRRC59 LUZP1 LYRM1 LYRM2 LYRM7 MACROD1 MAGED2 MAGT1 MAIP1 MANF MAP4 MARCHF5 MARCKS MCCC2 MCL1 MCUB MDH2 ME2 MECR MGARP MGME1 MIA2 MICOS10 MICU1 MICU2 MIPEP MIX23 MKLN1 MLEC MLLT11 MMAB MPST MRM3 MRPL1 MRPL10 MRPL11 MRPL12 MRPL14 MRPL15 MRPL16 MRPL17 MRPL18 MRPL19 MRPL2 MRPL20 MRPL21 MRPL22 MRPL27 MRPL28 MRPL30 MRPL32 MRPL37 MRPL38 MRPL39 MRPL40 MRPL41 MRPL42 MRPL44 MRPL45 MRPL46 MRPL47 MRPL48 MRPL53 MRPL54 MRPL57 MRPL58 MRPL9 MRPS11 MRPS15 MRPS17 MRPS18A MRPS18B MRPS18C MRPS2 MRPS22 MRPS23 MRPS25 MRPS26 MRPS27 MRPS28 MRPS30 MRPS31 MRPS33 MRPS34 MRPS35 MRPS5 MRPS7 MRPS9 MRRF MRS2 MT-ATP8 MT-ND1 MTARC1 MTARC2 MTCH2 MTERF4 MTFR1L MTHFD1L MTHFD2 MTIF3 MTNAP1 MTO1 MTPAP MTX1 MYDGF MYH10 MYH9 MYO18A MYO5A NADK2 NAXD NDUFA10 NDUFA11 NDUFA12 NDUFA13 NDUFA5 NDUFA6 NDUFA7 NDUFA8 NDUFA9 NDUFAB1 NDUFAF1 NDUFAF2 NDUFAF4 NDUFAF7 NDUFB10 NDUFB11 NDUFB9 NDUFC2 NDUFS1 NDUFS2 NDUFS3 NDUFV1 NDUFV2 NDUFV3 NFS1 NGRN NIPSNAP1 NISCH NLN NNT NOA1 NOMO2 NT5DC2 NTPCR NUCKS1 NUCLEOLIN NUDT8 OAT OCIAD1 OGDH OMA1 OPA1 OPA3 OXA1L PA2G4 PAM16 PARK7 PCCB PCK2 PDCD4 PDE12 PDHA1 PDHB PDIA5 PDIA6 PDP1 PDPR PDSS2 PET117 PFDN2 PFDN5 PGAM5 PHB1 PHB2 PINK1 PIP4K2C PISD PITRM1 PLGRKT PMPCA PMPCB PNPT1 POLDIP2 POLE3 POLG2 POR PPIF PRDX1 PRDX3 PRDX5 PRELID1 PRKCD PRORP PRXL2A PSMB3 PSMD1 PSMD13 PTCD3 PTGES2 PTRH2 PUS1 PYCR1 PYCR2 PYURF RAB11B RAB13 RAB1B RAB21 RAB24 RANBP3 RANBP6 RAPH1 RARS2 RBFA RCC1L RDH13 RHOT1 RHOT2 RIDA RMDN1 RPAP3 RPL10A RPL13A RPL18A RPL24 RPL27 RPL6 RPL7A RPL8 RPN1 RPS13 RPS16 RPS25 RPS27A RPS3A RRBP1 RRP12 SAMM50 SARS2 SCCPDH SCP2 SDC2 SDHA SDHB SDR39U1 SEC61A1 SEPTIN7 SERBP1 SF3B2 SFXN1 SFXN2 SHMT2 SHOC2 SLC16A1 SLC25A1 SLC25A10 SLC25A11 SLC25A12 SLC25A13 SLC25A22 SLC25A24 SLC25A3 SLC25A4 SLC25A5 SLC25A6 SLC30A9 SLC4A1AP SLIRP SMC4 SMIM12 SNTB2 SNX6 SPATA31H1 SPG21 SPG7 SPRYD4 SRP9 SRPK1 SRRM2 SRSF11 SSBP1 STIP1 STOML2 STRAP SUCLA2 SUCLG1 SUCLG2 SUPV3L1 SVIP SYNE1 SYNJ2BP TACO1 TAMM41 TARS2 TATDN1 TCOF1 TDRKH TFAM THNSL1 TIMCC TIMM10 TIMM13 TIMM21 TIMM29 TIMM50 TIMM8A TIMM8B TIMM9 TIMMDC1 TLN1 TMEM126A TOMM20 TOMM22 TOMM5 TOMM7 TOMM70 TRABD TRAP1 TRIM28 TRMT10C TSFM TST TTC19 TTN TUBA1C TUFM TXN2 TXNDC5 TXNRD2 UACA UQCC1 UQCC6 UQCR10 UQCRB UQCRC1 UQCRC2 UQCRFS1 UQCRH VAPA VARS2 VBP1 VDAC1 VDAC2 VDAC3 WARS2 WDR43 WDR81 XPNPEP3 XRCC5 YARS2 YME1L1 YWHAB YWHAE YWHAG YWHAZ

Column: 41467_2024_47569_MOESM4_ESM.xlsx-Supp_Data_2_Rep1_DSSO-gene_a
Genes (307): ABCB7 ACADM ACADSB ACAT1 ACTG1 AGK AIFM1 AK2 AK4 ALDH18A1 ALDH1B1 ALDH2 ALDH9A1 ANXA4 AP3B1 ARMC1 ARPC5 ASPH ATAD1 ATAD3A ATAD3B ATP1A1 ATP5F1A ATP5F1B ATP5F1C ATP5F1D ATP5F1E ATP5ME ATP5MG ATP5MJ ATP5MK ATP5PB ATP5PD ATP5PF ATP5PO ATP6V1B2 ATP6V1G1 ATPAF2 BCAT2 BCKDHA BOD1L1 C1QBP CAT CBR4 CCDC127 CFL1 CHCHD3 CHCHD6 CKMT1A CLPX COA6 COQ3 COX19 COX4I1 COX5B COX6B1 COX6C COX7A2 COXFA4 CPT2 CRIP2 CS CYB5R3 CYC1 CYCS DAP3 DARS2 DCTN3 DDX28 DLAT DLD DLGAP5 DLST DMD DNAJC19 DNAJC5 DYNC1H1 ECI1 EMC8 EPB41L2 ERAL1 ERLIN1 ETFA ETFB FDX1 FH FKBP8 FLOT1 FOXRED1 GADD45GIP1 GATB GATD3 GCSH GFM1 GK GLS GLUD1 GNAI2 GNB1 GNG5 GNG7 GOT2 GPD2 GRSF1 GSTZ1 H1-2 H4C1 HADH HADHA HADHB HAX1 HCCS HIBADH HNRNPC HSD17B7 HSDL1 HSP90AA1 HSP90AB1 HSP90B1 HSPA5 HSPA8 HSPA9 HSPD1 HSPE1 HSPH1 IDH3A IMMT IPO5 IVD KIF4A KPNB1 LAMTOR5 LDHA LONP1 LRPPRC MAIP1 MARCKS MDH2 MIA3 MIEF1 MIF MIX23 MMUT MRM3 MRPL1 MRPL12 MRPL16 MRPL19 MRPL21 MRPL22 MRPL24 MRPL30 MRPL32 MRPL33 MRPL45 MRPL48 MRPL50 MRPL52 MRPL53 MRPL54 MRPL57 MRPL58 MRPS11 MRPS14 MRPS15 MRPS18C MRPS22 MRPS28 MRPS31 MRPS34 MRPS35 MRPS6 MRPS9 MRRF MTHFD2 MTHFS MTRES1 MTREX MTX1 MTX2 MYH9 NDUFA10 NDUFA2 NDUFA5 NDUFA7 NDUFA8 NDUFAB1 NDUFAF2 NDUFAF5 NDUFB1 NDUFB10 NDUFB3 NDUFB4 NDUFB5 NDUFB6 NDUFB7 NDUFB8 NDUFS2 NDUFS3 NDUFS5 NDUFS6 NDUFS7 NDUFV1 NDUFV2 NIPSNAP1 NIPSNAP2 NUCLEOLIN NUMA1 OAT OPA1 OXA1L PABPC1 PCCA PDCD5 PDHA1 PDHX PDIA4 PDP1 PFDN1 PGAM5 PGK1 PHB1 PHB2 PLGRKT PLS3 PMPCB POLRMT PPIF PPM1G PRDX2 PRDX3 PRDX5 PRDX6 PSMD12 PTMA PYCR1 PYURF RAB11A RHOT1 RIDA RMDN1 RPL11 RPL14 RPL19 RPL35A RPL4 RPL7A RPL8 RPS19 SCO2 SDHA SEPTIN6 SHMT2 SLC25A1 SLC25A13 SLC25A24 SLC25A3 SLC25A5 SLC25A6 SLIT2 SMARCA5 SMDT1 SRP14 ST13 SUCLG1 SUPV3L1 SURF1 SYNJ2BP TACO1 THNSL1 TIMCC TIMM10 TIMM17B TIMM22 TIMM23 TIMM44 TIMM50 TIMM8A TIMM8B TMEM126B TOMM20 TOMM22 TOMM40 TOMM5 TOMM70 TRAP1 TRIAP1 TRMT10C TSFM TUFM UQCRB UQCRC1 UQCRC2 UQCRFS1 UQCRH UQCRQ UTRN VAPA VDAC1 VDAC2 VIM WDR1 XPO1 YME1L1 YWHAB YWHAQ ZC3H15

Column: 41467_2024_47569_MOESM4_ESM.xlsx-Supp_Data_2_Rep1_DSSO-gene_b
Genes (383): AARS2 ACADM ACAT1 ACO2 ACOT13 ACSF3 ACTG1 AFG3L2 AGAP3 AGK AGPAT5 AIFM1 AK2 AKAP1 ALDH18A1 ALDH1B1 ALDH2 ALDH7A1 ALDH9A1 AMPD2 ANK3 AP3M1 APOB APOO APOOL ARHGEF39 ARMCX3 ARPC4 ATAD1 ATAD3A ATAD3B ATP5F1A ATP5F1B ATP5F1E ATP5IF1 ATP5ME ATP5MK ATP5PB ATP5PF ATP5PO ATP6V1A ATP6V1D ATP6V1E1 ATPAF1 ATXN2 AURKAIP1 BCKDHB BOLA3 C1QBP CADM1 CCT3 CDK5RAP1 CFL1 CHCHD1 CHCHD2 CHCHD3 CHCHD4 CHCHD6 CKMT1A CLPB CNPY2 COA3 COA4 COA5 COA6 COA7 COQ6 COX11 COX17 COX4I1 COX5B COX6B1 COX6C COX7A2 CRAT CRYZ CTTN CYB5R1 CYB5R3 CYCS DAP3 DARS2 DCTN2 DEK DHODH DHTKD1 DIABLO DLAT DLD DLST DMAC2 DNAH8 DNAJA1 DNAJA3 DNAJC11 DNAJC19 DNAJC3 DST EARS2 ECI1 ELMOD2 EMC2 ENAH ERLIN2 ETFA ETFB ETFDH ETFRF1 EXOG FAF2 FAHD1 FAM162A FASTKD4 FDXR FLAD1 FLOT2 FMC1 GATD3 GCDH GFM1 GK GLRX5 GNB4 GNG12 GNG5 GPT2 GRPEL1 GRSF1 GUF1 H1-4 HADH HADHA HADHB HAGH HDHD5 HIBCH HIGD1A HSD17B10 HSD17B8 HSDL1 HSDL2 HSP90AA1 HSP90B1 HSPA1B HSPA8 HSPA9 HSPD1 HSPE1 IARS2 IDH3A IDH3G IMMT ISCA1 ISCU KGD4 KIF15 LAMTOR4 LARS2 LBR LDHB LIMA1 LONP1 LRPPRC LRRC59 LUZP1 LYRM1 LYRM2 LYRM7 MAGED2 MAIP1 MANF MARCKS MCCC2 MCUB MDH2 ME2 MECR MGARP MIA2 MICOS10 MICU1 MIX23 MKLN1 MLLT11 MRPL1 MRPL10 MRPL11 MRPL12 MRPL15 MRPL16 MRPL17 MRPL18 MRPL2 MRPL22 MRPL30 MRPL37 MRPL38 MRPL39 MRPL40 MRPL42 MRPL44 MRPL45 MRPL47 MRPL53 MRPL57 MRPL58 MRPL9 MRPS15 MRPS17 MRPS18A MRPS18B MRPS18C MRPS2 MRPS23 MRPS26 MRPS27 MRPS28 MRPS31 MRPS33 MRPS35 MRPS7 MRPS9 MT-ND1 MTARC1 MTCH2 MTHFD1L MTHFD2 MTIF3 MTNAP1 MTO1 MTPAP MYH10 NADK2 NDUFA11 NDUFA12 NDUFA13 NDUFA5 NDUFA7 NDUFAB1 NDUFAF1 NDUFAF2 NDUFAF4 NDUFAF7 NDUFB10 NDUFB11 NDUFB9 NDUFC2 NDUFS1 NDUFS2 NDUFS3 NDUFV3 NFS1 NIPSNAP1 NT5DC2 OCIAD1 OGDH OPA3 OXA1L PAM16 PARK7 PCCB PCK2 PDE12 PDHB PDIA6 PDPR PFDN5 PGAM5 PHB2 PITRM1 PLGRKT PMPCA PNPT1 POLDIP2 POR PPIF PRDX1 PRDX3 PRDX5 PRKCD PSMD13 PTCD3 PTGES2 PYCR1 PYCR2 PYURF RAB11B RAB13 RANBP6 RARS2 RCC1L RHOT2 RPL13A RPL18A RPL6 RPL8 RPS16 RPS25 RPS27A RPS3A RRBP1 SAMM50 SARS2 SCP2 SDHA SEPTIN7 SFXN1 SFXN2 SHMT2 SHOC2 SLC16A1 SLC25A12 SLC25A13 SLC25A24 SLC25A3 SLC25A5 SLC25A6 SLC30A9 SLC4A1AP SLIRP SMIM12 SNTB2 SNX6 SPATA31H1 SPG21 SPG7 SPRYD4 SRP9 STIP1 STOML2 SUCLA2 SUCLG1 SUCLG2 SUPV3L1 SYNE1 SYNJ2BP TACO1 TATDN1 TCOF1 TDRKH TFAM THNSL1 TIMCC TIMM13 TIMM21 TIMM50 TIMM8A TIMM8B TIMM9 TIMMDC1 TMEM126A TOMM20 TOMM22 TOMM5 TOMM7 TRABD TRAP1 TRMT10C TSFM TST TTC19 TUBA1C TUFM TXN2 TXNRD2 UQCC1 UQCR10 UQCRB UQCRC1 UQCRC2 UQCRH VAPB VARS2 VDAC1 VDAC2 VDAC3 WARS2 WDR43 XPNPEP3 YME1L1 YWHAE YWHAG YWHAZ

Column: 41467_2024_47569_MOESM4_ESM.xlsx-Supp_Data_3_Rep2_DSSO-gene_a
Genes (382): ABCB7 ACAD9 ACADM ACADSB ACAT1 AGK AIFM1 AK2 AK4 AKR1B1 ALDH18A1 ALDH1B1 ALDH2 ALDH9A1 AP2A1 AP2S1 ARMC1 ATAD1 ATAD3A ATAD3B ATP5F1A ATP5F1B ATP5F1C ATP5F1D ATP5F1E ATP5ME ATP5MG ATP5MJ ATP5MK ATP5PB ATP5PD ATP5PF ATP5PO ATP6V1B2 ATP6V1G1 AURKAIP1 BCAT2 BCKDK BSG BYSL C1QBP CANX CAT CBR4 CCDC127 CCT6A CENPE CENPF CFL1 CHCHD1 CHCHD3 CHCHD6 CKMT1A CLPB CLPX CMC1 CMC4 COA6 COA7 COQ10B COQ3 COX19 COX4I1 COX5A COX5B COX6B1 COX6C COX7A2 COX7A2L COXFA4 CPOX CPT2 CRAT CS CTNND1 CYB5R3 CYC1 CYCS DAP3 DLAT DLD DLGAP5 DLST DMD DNAJC11 DNAJC19 DPM1 ECH1 ECHS1 ECI1 ECI2 ELMOD2 EMC8 EPB41L2 EPRS1 ERLIN1 ETFA ETFB FAM162A FDXR FECH FH FKBP8 FLOT1 FOXRED1 GADD45GIP1 GAP43 GATB GATC GATD3 GCSH GFM1 GFM2 GK GLS GLUD1 GNAO1 GNB1 GNG7 GOT2 GPD2 GRSF1 GTPBP10 H1-2 H2AC14 H3C15 H4C1 HADHA HADHB HARS2 HAX1 HCCS HIBADH HK1 HNRNPC HSDL1 HSP90AB1 HSP90B1 HSPA5 HSPA8 HSPA9 HSPD1 HSPE1 HTATSF1 HTRA2 IDH2 IDH3A IDH3B IMMT IPO5 IRF2BP2 KGD4 KIF20A KIF4A KPNB1 LDHA LETM1 LIG1 LONP1 LRPPRC MAIP1 MARCKS MCAT MCCC1 MCUR1 MDH2 MIA3 MICOS10 MIEF1 MIF MIX23 MLLT11 MMUT MPDZ MPP1 MPRIP MPST MRM3 MRPL10 MRPL12 MRPL13 MRPL14 MRPL16 MRPL2 MRPL21 MRPL22 MRPL24 MRPL28 MRPL30 MRPL32 MRPL33 MRPL41 MRPL45 MRPL48 MRPL49 MRPL50 MRPL52 MRPL53 MRPL54 MRPL55 MRPL57 MRPL58 MRPL9 MRPS10 MRPS11 MRPS14 MRPS15 MRPS18C MRPS21 MRPS22 MRPS27 MRPS28 MRPS31 MRPS34 MRPS35 MRPS5 MRPS6 MRPS9 MRRF MT-ATP6 MT-ATP8 MT-ND1 MTERF3 MTERF4 MTHFD2 MTIF2 MTIF3 MTNAP1 MTX1 MTX2 MUL1 NDUFA1 NDUFA10 NDUFA2 NDUFA7 NDUFA8 NDUFAB1 NDUFAF2 NDUFAF4 NDUFAF5 NDUFB10 NDUFB3 NDUFB4 NDUFB5 NDUFB6 NDUFB7 NDUFB8 NDUFC2 NDUFS1 NDUFS2 NDUFS3 NDUFS4 NDUFS5 NDUFS6 NDUFS7 NDUFV1 NDUFV2 NIPSNAP2 NME2 NME6 NOMO3 NUCLEOLIN NUMA1 OAT OPA1 OSBP PAPSS1 PC PCCA PCMT1 PDCD4 PDCD5 PDHA1 PDHX PDK2 PDP1 PDSS1 PFDN1 PGAM5 PGRMC1 PHB1 PHB2 PLCH1 PLGRKT PMPCA PMPCB POLG POLRMT PPIA PPIB PPIF PRDX3 PRDX5 PRKCSH PRKDC PTMA PYCR1 PYGB PYURF RAB11A RAB1A RAB7A RANBP2 RHOT2 RMDN1 RPL10 RPL29 RPL31 RPL34 RPL35A RPL4 RPL8 RPN1 RPN2 RPS19 RPS27A RPS3 RPS3A RPS5 SCO1 SCO2 SCP2 SDHA SDHB SEC24B SHMT2 SLC25A1 SLC25A13 SLC25A5 SLC25A6 SLC35A4 SLC3A2 SNRPB2 SNRPE SRP14 SRSF4 SSBP1 STT3A SUCLG1 SUOX SUPV3L1 SURF1 SYNE1 SYNJ2BP TCP1 TFAM THNSL1 TIMCC TIMM10 TIMM17B TIMM22 TIMM44 TIMM50 TIMM8A TIMM8B TMEM126A TMEM126B TOMM20 TOMM22 TOMM40 TOMM5 TOMM70 TPR TRAP1 TRIAP1 TRMT10C TSR1 TUFM UQCC2 UQCRB UQCRC1 UQCRC2 UQCRFS1 UQCRH UQCRQ VAPA VDAC1 VDAC2 VDAC3 YME1L1 YWHAQ ZC3H15

Column: 41467_2024_47569_MOESM4_ESM.xlsx-Supp_Data_3_Rep2_DSSO-gene_b
Genes (470): AARS2 ABHD10 ACAA2 ACAD8 ACAD9 ACADSB ACAT1 ACO2 ACOT13 ACOT2 ACTG1 ACTR2 AFG1L AFG3L2 AGAP3 AGK AGPAT5 AHNAK AIFM1 AK2 AK3 AK4 AKAP1 ALDH18A1 ALDH1B1 ALDH1L2 ALDH2 ALDH7A1 ALDH9A1 AP2B1 APEH APOO APOOL ARHGDIA ARMC1 ARMCX3 ATAD1 ATAD3A ATAD3B ATP5F1A ATP5F1B ATP5F1C ATP5F1E ATP5IF1 ATP5ME ATP5MK ATP5PB ATP5PD ATP5PF ATP5PO ATP6V1A ATP6V1E1 ATP6V1H ATPAF1 AURKAIP1 BAX BCS1L BNIP3 BOD1L1 BOLA3 C1QBP CADM1 CANX CBR4 CCDC47 CCDC90B CCT3 CCT8 CDK5RAP1 CENPE CHCHD1 CHCHD2 CHCHD3 CHCHD4 CHCHD6 CHDH CHID1 CHMP4A CKAP2 CKMT1A CLCC1 CLPB CMC1 CNPY2 COA3 COA4 COA5 COA6 COA7 COQ6 COX11 COX17 COX20 COX4I1 COX5A COX5B COX6B1 COX6C COX7A2 COX7B CRAT CRKL CRYZ CTPS1 CYB5R1 CYB5R3 CYCS DAP3 DARS2 DCD DCXR DDX28 DHTKD1 DHX30 DIABLO DLAT DLD DLST DMAC2 DNAH8 DNAJA3 DNAJC11 DNAJC3 DST ECH1 ECI1 EMC2 ERLIN2 ETFA ETFB ETFDH ETFRF1 EXOG FAF2 FAHD1 FAM162A FASTKD1 FASTKD4 FASTKD5 FAU FIS1 FKBP8 FLOT2 FMC1 FXN GATB GATD3 GCDH GDAP1 GFER GFM1 GK GLRX5 GNB1 GNG12 GNG5 GPD2 GPT2 GRHPR GRPEL1 GRSF1 GSTK1 H1-4 H2BC13 H2BC9 H3C15 HADH HADHA HADHB HAGH HCCS HDHD5 HIBCH HIGD1A HK1 HNRNPM HSD17B10 HSD17B4 HSD17B8 HSDL2 HSP90AA1 HSP90B1 HSPA1B HSPA9 HSPD1 HSPE1 IARS1 IARS2 IDH2 IDH3A IDH3G IMMP2L IMMT INF2 IQGAP2 ISCA1 ISCU IVD KGD4 KIAA1191 KIF15 KIFBP LARS2 LDHB LONP1 LRPPRC LRRC59 LYRM1 LYRM2 LYRM7 MACROD1 MAGED2 MAGT1 MANF MAP4 MARCHF5 MCCC2 MCL1 MDH2 MECR MGARP MGME1 MIA2 MICOS10 MICU1 MICU2 MIPEP MIX23 MLEC MLLT11 MMAB MPST MRM3 MRPL1 MRPL11 MRPL12 MRPL14 MRPL15 MRPL16 MRPL17 MRPL19 MRPL2 MRPL22 MRPL27 MRPL30 MRPL32 MRPL37 MRPL38 MRPL39 MRPL40 MRPL41 MRPL42 MRPL45 MRPL46 MRPL47 MRPL48 MRPL53 MRPL57 MRPL58 MRPL9 MRPS15 MRPS17 MRPS18A MRPS18B MRPS18C MRPS2 MRPS22 MRPS23 MRPS25 MRPS26 MRPS27 MRPS28 MRPS31 MRPS33 MRPS34 MRPS35 MRPS5 MRPS7 MRPS9 MRS2 MT-ND1 MTARC1 MTCH2 MTERF4 MTHFD1L MTHFD2 MTIF3 MTO1 MTPAP MTX1 MYH9 MYO5A NADK2 NDUFA10 NDUFA11 NDUFA12 NDUFA13 NDUFA5 NDUFA6 NDUFA7 NDUFA8 NDUFAB1 NDUFAF1 NDUFAF2 NDUFAF4 NDUFAF7 NDUFB10 NDUFB11 NDUFB9 NDUFC2 NDUFS1 NDUFS2 NDUFS3 NDUFV1 NDUFV2 NDUFV3 NFS1 NGRN NIPSNAP1 NNT NOA1 NOMO2 NT5DC2 NTPCR NUCKS1 NUCLEOLIN OAT OCIAD1 OGDH OMA1 OPA1 OPA3 OXA1L PAM16 PARK7 PCCB PCK2 PDE12 PDHA1 PDHB PDIA6 PDPR PDSS2 PFDN2 PFDN5 PGAM5 PHB1 PHB2 PITRM1 PLGRKT PMPCA PNPT1 POLDIP2 POLG2 PPIF PRDX3 PRDX5 PRELID1 PRKCD PRORP PSMB3 PTCD3 PTGES2 PTRH2 PYCR1 PYCR2 PYURF RAB11B RAB1B RAB21 RAB24 RARS2 RBFA RCC1L RHOT1 RHOT2 RIDA RPL10A RPL27 RPL5 RPL6 RPL7A RPN1 RPS16 RPS25 RPS27A RRBP1 SAMM50 SCCPDH SCP2 SDHA SDHB SDR39U1 SF3B2 SFXN1 SFXN2 SHMT2 SLC16A1 SLC25A11 SLC25A12 SLC25A13 SLC25A22 SLC25A24 SLC25A3 SLC25A4 SLC25A5 SLC25A6 SLC30A9 SLC4A1AP SLIRP SMIM12 SPG21 SPRYD4 SRP9 SSBP1 STOML2 SUCLA2 SUCLG1 SUCLG2 SUPV3L1 SYNE1 SYNJ2BP TACO1 TARS2 TCOF1 TDRKH TFAM THNSL1 TIMCC TIMM13 TIMM21 TIMM29 TIMM50 TIMM8B TIMM9 TIMMDC1 TLN1 TMEM126A TOMM20 TOMM22 TOMM5 TOMM7 TRAP1 TRIM28 TRMT10C TSFM TST TTC19 TUFM TXN2 TXNRD2 UQCC1 UQCC6 UQCR10 UQCRB UQCRC1 UQCRC2 UQCRFS1 UQCRH VAPB VARS2 VDAC1 VDAC2 VDAC3 XPNPEP3 YARS2 YME1L1 YWHAB YWHAG YWHAZ

Column: 41467_2024_47569_MOESM4_ESM.xlsx-Supp_Data_4_Rep3_DSSO-gene_a
Genes (430): AARS1 ABCB7 ACAA2 ACAD9 ACADM ACADSB ACAT1 ACO2 ACSL4 ACTG1 AGK AHNAK AIFM1 AK2 AK4 AKAP1 AKAP12 AKR1B1 AKR7A2 ALDH18A1 ALDH1B1 ALDH2 ALDH9A1 ARMC1 ARMC8 ARPC4 ATAD3A ATAD3B ATP5F1A ATP5F1B ATP5F1C ATP5F1D ATP5F1E ATP5IF1 ATP5ME ATP5MG ATP5MJ ATP5MK ATP5PB ATP5PD ATP5PF ATP5PO ATP6V1B2 ATP6V1E1 ATP6V1G1 ATPAF2 BCAT2 BCKDHA BCKDK BOD1L1 C1QBP CANX CAPZA2 CBR4 CCDC124 CCDC127 CCDC51 CCDC88A CCT5 CCT6A CENPF CFL1 CHCHD1 CHCHD3 CHCHD4 CHCHD6 CHMP4B CIT CKMT1A CLIP1 CLPTM1 CLPX CLTA CMC4 COA6 COA7 COQ10B COQ3 COX17 COX19 COX20 COX4I1 COX5A COX5B COX6B1 COX6C COX7A2 COXFA4 CPOX CPT2 CRYZL1 CS CUL1 CYB5B CYB5R3 CYC1 CYCS DAP3 DARS2 DCTN3 DDX28 DLAT DLD DLST DMD DNAJA1 DNAJA3 DNAJC19 DNMT1 ECH1 ECI1 ECI2 EEF2 EIF3A EMC8 EPRS1 ERAL1 ERLIN1 ESYT2 ETFA ETFB ETFDH FAM162A FARP2 FECH FH FKBP4 FKBP8 FLOT1 FOXRED1 GADD45GIP1 GAP43 GATB GATD3 GCAT GCSH GDAP1 GFM1 GFM2 GK GLS GLUD1 GNAI2 GNPDA1 GOT2 GPD2 GRSF1 GSR GSTZ1 GTPBP10 GTPBP6 H1-2 H3C15 HADH HADHA HADHB HARS1 HARS2 HAX1 HCCS HIBADH HINT2 HNRNPM HNRNPU HSD17B10 HSD17B7 HSDL1 HSP90AA1 HSP90B1 HSPA4L HSPA5 HSPA8 HSPA9 HSPD1 HSPE1 HTATSF1 HTRA2 IARS1 IDH2 IDH3A IDH3B IGF2R IMMT KGD4 KIF4A KIFBP L2HGDH LETM1 LIG1 LONP1 LRPPRC LUZP1 MAIP1 MARCKS MCM3 MCUR1 MDH2 ME2 MGST3 MIA3 MIEF1 MIF MIX23 MLLT11 MMUT MPDZ MRM3 MRPL10 MRPL12 MRPL13 MRPL16 MRPL19 MRPL2 MRPL21 MRPL22 MRPL24 MRPL28 MRPL30 MRPL32 MRPL33 MRPL37 MRPL40 MRPL45 MRPL48 MRPL50 MRPL52 MRPL53 MRPL54 MRPL55 MRPL57 MRPL58 MRPL9 MRPS10 MRPS11 MRPS14 MRPS15 MRPS21 MRPS22 MRPS28 MRPS31 MRPS34 MRPS35 MRPS5 MRPS6 MRPS9 MRRF MT-ATP8 MT-ND1 MTHFD1 MTHFD2 MTIF2 MTX1 MTX2 MUL1 MYH9 NDUFA10 NDUFA2 NDUFA5 NDUFA7 NDUFA8 NDUFAB1 NDUFAF2 NDUFAF4 NDUFB1 NDUFB10 NDUFB3 NDUFB4 NDUFB5 NDUFB6 NDUFB7 NDUFB8 NDUFC2 NDUFS1 NDUFS2 NDUFS3 NDUFS4 NDUFS5 NDUFS6 NDUFS7 NDUFS8 NDUFV1 NDUFV2 NDUFV3 NEB NIPSNAP1 NIPSNAP2 NME2 NOMO3 NUCLEOLIN NUMA1 NUP62 OAT OPA1 OXA1L PABPC1 PCCA PCCB PCK2 PCMT1 PDCD5 PDHA1 PDHX PDSS1 PET117 PFDN1 PFDN6 PGAM2 PGAM5 PGRMC1 PHB1 PHB2 PHGDH PLCG1 PLGRKT PLS3 PMPCA PMPCB POLG POLRMT PPIA PPIF PPOX PRDX2 PRDX3 PRDX4 PRDX5 PSMC5 PSMD12 PTCD3 PTMA PYCR1 PYCR2 PYURF RAB11A RAB1A RAB3A RAB8A RANBP1 RBFA RCC1L RDX RHOT1 RHOT2 RMDN1 RPL10 RPL18A RPL28 RPL3 RPL34 RPL35A RPL4 RPL7A RPL8 RPN1 RPS19 RPS27A RPS3 RPS3A RPS7 SCO1 SCO2 SCP2 SDHA SDHB SEC31A SEC61B SEPTIN6 SETSIP SH3PXD2B SHMT2 SLC25A1 SLC25A11 SLC25A13 SLC25A24 SLC25A3 SLC25A5 SLC25A6 SLC35A4 SLIRP SMC2 SPG7 SPTBN1 SRP14 SSBP1 SUCLG1 SUPV3L1 SURF1 SYNJ2BP TACO1 TCP1 TFAM THNSL1 TIMCC TIMM10 TIMM44 TIMM50 TIMM8A TIMM8B TMEM126B TOMM20 TOMM40 TOMM5 TOMM70 TPR TRAP1 TRIAP1 TRMT10C TRMU TSFM TTC3 TUFM TXN2 TXNDC5 UFL1 UQCC2 UQCRC1 UQCRC2 UQCRFS1 UQCRH UQCRQ VAPB VDAC1 VDAC2 VDAC3 VIM WDR1 XRCC6 YME1L1 YWHAZ ZW10

Column: 41467_2024_47569_MOESM4_ESM.xlsx-Supp_Data_4_Rep3_DSSO-gene_b
Genes (555): AARS2 ABCB10 ABHD10 ABHD11 ACAA2 ACAD8 ACAD9 ACADM ACADVL ACAT1 ACO2 ACOT13 ACTG1 ADPRS AFG3L2 AGK AGPAT5 AIFM1 AK2 AK3 AK4 ALDH18A1 ALDH1B1 ALDH1L2 ALDH2 ALDH7A1 ALDH9A1 ANKHD1 APOO APOOL ARHGEF7 ARMC1 ARPC5L ATAD1 ATAD3A ATAD3B ATP5F1A ATP5F1B ATP5F1C ATP5F1D ATP5F1E ATP5IF1 ATP5ME ATP5MK ATP5PB ATP5PD ATP5PF ATP5PO ATP6V1A ATP6V1D ATP6V1E1 ATP6V1H ATPAF1 ATPAF2 ATXN2 AURKAIP1 BAX BCKDHB BCS1L BNIP3 BOD1 BOD1L1 BPHL C1QBP CANX CAPZB CBR4 CCDC51 CCDC90B CCT2 CCT3 CCT4 CCT8 CDK5RAP3 CENPE CEP55 CFL2 CHCHD1 CHCHD2 CHCHD3 CHCHD4 CHCHD5 CHCHD6 CHDH CISD1 CKAP2 CKAP4 CKMT1A CLPB CLPP CLTC CMC1 CNPY2 COA1 COA3 COA4 COA5 COA6 COA7 COQ10B COQ3 COQ6 COQ8A COX11 COX15 COX16 COX17 COX20 COX4I1 COX5B COX6B1 COX6C COX7A2 CPOX CPT2 CRAT CRYZ CS CSNK2A1 CTTN CYB5R1 CYB5R3 CYC1 CYCS CYP24A1 DAP3 DARS2 DCTN2 DDX28 DGUOK DHRS4 DHTKD1 DHX30 DIABLO DLAT DLD DLST DMAC2 DMGDH DNAJA3 DNAJC11 DNAJC19 DNAJC21 DNAJC3 DNAJC5 DNM2 ECH1 ECHS1 ECI1 EMC2 ENAH ERLIN2 ERO1A ERP29 ETFA ETFB ETFDH ETFRF1 EXD2 EXOG FABP5 FAF2 FAHD1 FAM107B FAM162A FARP1 FASTKD4 FAU FDFT1 FECH FIS1 FKBP15 FKBP8 FLAD1 FLOT2 FMC1 FOXRED1 FUNDC2 FXN GATD3 GCDH GCSH GDAP1 GFM1 GFM2 GHITM GK GLRX5 GLUD1 GOLGA4 GOT2 GPC4 GPT2 GRHPR GRPEL1 GRSF1 GSTK1 GUF1 H1-4 H2BC13 HACD3 HADH HADHA HADHB HAGH HCCS HDHD5 HIBCH HIGD1A HINT2 HK1 HNRNPM HSCB HSD17B10 HSD17B4 HSD17B8 HSDL2 HSP90AB1 HSP90B1 HSPA1B HSPA5 HSPA8 HSPA9 HSPD1 HSPE1 HYOU1 IARS1 IARS2 IDH3A IDH3G IDI1 IMMP2L IMMT IQGAP2 ISCA1 ISCU ISOC2 IVD KARS1 KGD4 KIAA1191 KIF11 KTN1 LACTB LARS2 LCLAT1 LETM1 LIMA1 LIN28B LONP1 LRPPRC LRRC59 LSM14A LYRM7 MACROD1 MAIP1 MANF MARCKS MCAT MCCC1 MCCC2 MCUB MDH2 MECR MGARP MGME1 MIA2 MICU1 MICU2 MIPEP MIX23 MLEC MMAB MRM3 MRPL1 MRPL10 MRPL11 MRPL12 MRPL14 MRPL15 MRPL16 MRPL17 MRPL19 MRPL2 MRPL20 MRPL21 MRPL22 MRPL27 MRPL28 MRPL30 MRPL32 MRPL37 MRPL38 MRPL39 MRPL40 MRPL42 MRPL44 MRPL45 MRPL46 MRPL47 MRPL48 MRPL49 MRPL53 MRPL54 MRPL57 MRPL58 MRPL9 MRPS11 MRPS15 MRPS17 MRPS18A MRPS18B MRPS18C MRPS2 MRPS22 MRPS23 MRPS24 MRPS26 MRPS27 MRPS28 MRPS30 MRPS31 MRPS33 MRPS34 MRPS35 MRPS5 MRPS7 MRPS9 MRRF MSN MT-ND1 MTARC1 MTARC2 MTCH1 MTCH2 MTERF4 MTFR1L MTHFD1L MTHFD2 MTIF2 MTIF3 MTO1 MTPAP MYH10 MYO18A NADK2 NAXD NCLN NDUFA10 NDUFA11 NDUFA12 NDUFA13 NDUFA5 NDUFA7 NDUFA8 NDUFA9 NDUFAB1 NDUFAF1 NDUFAF2 NDUFAF4 NDUFB10 NDUFB11 NDUFB9 NDUFC2 NDUFS1 NDUFS2 NDUFS3 NDUFV1 NDUFV3 NEDD8 NFS1 NIPSNAP1 NISCH NLN NNT NOA1 NOMO2 NT5DC2 NT5DC3 NUCKS1 NUDT8 OCIAD1 OGDH OMA1 OPA1 OPA3 OXA1L PA2G4 PAM16 PARK7 PCK2 PDCD4 PDHA1 PDHB PDIA5 PDIA6 PDK3 PDP1 PDPR PDSS2 PET117 PFDN2 PFDN5 PGAM5 PHB1 PHB2 PINK1 PIP4K2C PISD PITRM1 PLGRKT PMPCA PMPCB PNPT1 POLDIP2 POLG2 PPIF PRDX1 PRDX3 PRDX5 PRXL2A PSMD1 PSMD13 PTCD3 PTGES2 PTRH2 PUS1 PYCR1 PYCR2 PYURF RAB11B RAB1B RAPH1 RARS2 RBBP6 RBFA RDH13 RHOT1 RIDA RMDN1 RPAP2 RPAP3 RPL10A RPL18A RPL24 RPL32 RPL36 RPL5 RPL6 RPL7A RPN1 RPS13 RPS16 RPS25 RPS27A RRBP1 SAFB SARS2 SCCPDH SDC2 SDHA SDHAF4 SDHB SDR39U1 SEC61A1 SEPTIN7 SERBP1 SERPINH1 SFXN1 SFXN2 SHMT2 SLC25A1 SLC25A10 SLC25A11 SLC25A12 SLC25A13 SLC25A24 SLC25A3 SLC25A4 SLC25A5 SLC25A6 SLC30A9 SLC4A1AP SLIRP SLK SMC4 SMIM12 SNX6 SPG21 SPG7 SPRYD4 SRP9 SRRM2 SRSF11 SSBP1 STOML2 STRAP SUCLA2 SUCLG1 SUCLG2 SUPV3L1 SVIP SYNE1 SYNJ2BP TACO1 TCEA1 TCOF1 TDRKH TFAM THNSL1 TIMCC TIMM10 TIMM13 TIMM21 TIMM50 TIMM8B TIMM9 TIMMDC1 TMEM126A TOMM20 TOMM22 TOMM5 TOMM7 TOMM70 TRAP1 TRMT10C TSFM TST TTC19 TTN TUFM TXN2 TXNDC5 TXNRD2 UACA UBR4 UQCC1 UQCR10 UQCRB UQCRC1 UQCRC2 UQCRH VAPA VARS2 VBP1 VDAC1 VDAC2 VDAC3 WDR81 XRCC5 YME1L1 YTHDC2 YWHAB YWHAE YWHAQ

Column: 41467_2024_47569_MOESM4_ESM.xlsx-Supp_Data_5_DSSO-Unnamed_1
Genes (541): AARS2 ABCB10 ABCB7 ABHD10 ABHD11 ACAA2 ACAD8 ACAD9 ACADM ACADSB ACADVL ACAT1 ACIN1 ACO2 ACOT13 ACOT2 ACSF3 AFG1L AFG3L2 AGAP3 AGK AGPAT5 AHNAK AIFM1 AK2 AK3 AK4 AKAP1 AKR1B1 ALDH18A1 ALDH1B1 ALDH1L2 ALDH2 ALDH9A1 AMPD2 APEH APOB APOOL ARHGEF39 ARHGEF7 ATAD1 ATAD3A ATAD3B ATP5F1A ATP5F1B ATP5F1C ATP5F1D ATP5F1E ATP5IF1 ATP5ME ATP5MG ATP5MJ ATP5MK ATP5PB ATP5PD ATP5PF ATP5PO ATPAF1 ATPAF2 AURKAIP1 BAX BCAT2 BCKDHA BCKDHB BCKDK BCS1L BOD1L1 BOLA3 BPHL C1QBP CCDC51 CCDC90B CHCHD1 CHCHD2 CHCHD3 CHCHD4 CHCHD6 CHMP4A CKAP4 CKMT1A CLPX COA3 COA6 COA7 COQ10B COX11 COX16 COX17 COX19 COX20 COX4I1 COX5A COX5B COX6B1 COX6C COX7A2 COX7B COXFA4 CPOX CPT2 CRAT CRIP2 CRYZ CRYZL1 CS CTNND1 CTPS1 CYB5B CYB5R1 CYB5R3 CYC1 CYCS DAP3 DARS2 DCXR DDX28 DGUOK DHRS4 DHTKD1 DHX30 DIABLO DLAT DLD DLST DMD DMGDH DNAH8 DNAJA3 DNAJC19 DNAJC21 DST DYNC1H1 EARS2 ECHS1 ECI1 ECI2 EPRS1 ESYT2 ETFA ETFB ETFDH ETFRF1 EXOG FAF2 FAHD1 FAM162A FASTKD1 FASTKD4 FASTKD5 FH FIS1 FKBP8 FLAD1 FMC1 FOXRED1 FXN GADD45GIP1 GAP43 GATB GATC GATD3 GCDH GCSH GDAP1 GFM1 GFM2 GHITM GK GLRX5 GLS GLUD1 GOLGA4 GOT2 GPT2 GRHPR GRPEL1 GRSF1 GSTZ1 GTPBP10 GTPBP6 GUF1 HADH HADHA HADHB HAGH HARS2 HCCS HDHD5 HIBCH HINT2 HK1 HNRNPC HNRNPM HSD17B10 HSDL1 HSDL2 HSP90B1 HSPA9 HSPD1 HSPE1 HTATSF1 IARS2 IDH2 IDH3A IDH3B IDH3G IDI1 IMMT ISCU ISOC2 IVD KARS1 KGD4 KIF20A KIF4A KIFBP KPNB1 LARS2 LBR LETM1 LIMA1 LONP1 LRPPRC LYRM7 MACROD1 MAGED2 MAIP1 MANF MAP4 MCAT MCCC2 MCM3 MDH2 MECR MGME1 MICOS10 MICU1 MICU2 MIEF1 MIF MIPEP MIX23 MMAB MMUT MPP1 MPRIP MPST MRM3 MRPL1 MRPL10 MRPL11 MRPL12 MRPL13 MRPL14 MRPL15 MRPL16 MRPL17 MRPL18 MRPL19 MRPL2 MRPL20 MRPL21 MRPL22 MRPL24 MRPL27 MRPL28 MRPL30 MRPL32 MRPL33 MRPL37 MRPL38 MRPL39 MRPL40 MRPL41 MRPL42 MRPL44 MRPL45 MRPL46 MRPL47 MRPL48 MRPL49 MRPL50 MRPL52 MRPL53 MRPL54 MRPL55 MRPL57 MRPL58 MRPL9 MRPS10 MRPS11 MRPS14 MRPS15 MRPS17 MRPS18A MRPS18B MRPS18C MRPS2 MRPS21 MRPS22 MRPS23 MRPS25 MRPS26 MRPS27 MRPS28 MRPS30 MRPS31 MRPS33 MRPS34 MRPS35 MRPS5 MRPS6 MRPS7 MRPS9 MRRF MT-ATP6 MT-ATP8 MT-ND1 MTARC1 MTERF4 MTHFD1L MTHFD2 MTHFS MTIF2 MTIF3 MTNAP1 MTO1 MTPAP MTX1 MTX2 MYH9 MYO5A NADK2 NDUFA1 NDUFA10 NDUFA11 NDUFA12 NDUFA13 NDUFA2 NDUFA5 NDUFA6 NDUFA7 NDUFA8 NDUFA9 NDUFAB1 NDUFAF1 NDUFAF2 NDUFAF4 NDUFAF7 NDUFB1 NDUFB10 NDUFB11 NDUFB3 NDUFB4 NDUFB5 NDUFB6 NDUFB7 NDUFB8 NDUFB9 NDUFC2 NDUFS1 NDUFS2 NDUFS3 NDUFS4 NDUFS5 NDUFS6 NDUFS7 NDUFS8 NDUFV1 NDUFV2 NDUFV3 NEFL NIPSNAP1 NIPSNAP2 NISCH NLN NME2 NNT NOA1 NT5DC2 NTPCR NUCLEOLIN OAT OCIAD1 OGDH OMA1 OPA1 OPA3 OXA1L PA2G4 PAM16 PAPSS1 PARK7 PCK2 PCMT1 PDE12 PDHA1 PDHB PDHX PDP1 PDPR PFDN2 PGAM5 PGK1 PHB1 PHB2 PITRM1 PLGRKT PMPCA PMPCB PNPT1 POLDIP2 POLG POLG2 POLRMT PPIA PPIF PPM1G PPWD1 PRDX3 PRDX5 PRKCD PRORP PSMB3 PTCD3 PTGES2 PTMA PUS1 PYCR1 PYCR2 RAB13 RAB3A RAB7A RAB8A RANBP1 RANBP3 RAPH1 RARS2 RBFA RCC1L RIDA RMDN1 RPL11 RPS27A RRBP1 SAMM50 SARS2 SCO1 SCO2 SDHA SDHB SDR39U1 SEC24B SETSIP SFXN2 SHMT2 SLC25A1 SLC25A10 SLC25A11 SLC25A12 SLC25A13 SLC25A22 SLC25A24 SLC25A3 SLC25A4 SLC25A5 SLC25A6 SLC30A9 SLIRP SLIT2 SMARCA5 SNX6 SPATA31H1 SPG21 SPG7 SPRYD4 SRRM2 SSBP1 STOML2 STRAP SUCLA2 SUCLG1 SUCLG2 SUPV3L1 SURF1 SYNE1 SYNJ2BP TACO1 TARS2 TATDN1 TCOF1 TDRKH TFAM THNSL1 TIMCC TIMM10 TIMM17B TIMM21 TIMM22 TIMM29 TIMM44 TIMM50 TIMM8A TIMM9 TIMMDC1 TMEM126A TOMM20 TOMM22 TOMM40 TOMM5 TOMM7 TOMM70 TPR TRABD TRAP1 TRMT10C TRMU TSFM TSR1 TST TTC19 TUFM TXN2 TXNRD2 UACA UQCC1 UQCC2 UQCR10 UQCRB UQCRC1 UQCRC2 UQCRFS1 UQCRH UQCRQ VARS2 VDAC1 VDAC2 VDAC3 XPO1 YME1L1 ZC3H15
